Paper: PMC12753045 (part 3 of 3)
Source: Rummagene, which extracts columns of genes from supplementary tables. Genes are given as human symbols even where the study used another organism, and not in the table's order.

Column: pone.0339886.s006.xlsx-SCD-Gene_ID
Genes (200): GSTP1 CRYZ RPS5 ALDH2 PRKCSH SLC2A1 MTARC2 SNX18 ABAT HERC2 H2AC21 NUMA1 OXCT1 TENT5C VDAC3 ALDH7A1 COL6A1 ECHS1 EMILIN2 FBLN2 RAN HSPA8 SERPINA1 SUCLG2 ACTN4 HBD ALDH6A1 ANKRD2 CTSB CAVIN4 STBD1 ACADSB ACSL1 ACAD9 MAOA PEBP1 TTN DBI IDH1 GARS1 ACAD8 POSTN MCEE HSPA4 LYPLA1 CRYM APOA1 PHB2 RYR2 SSBP1 TMEM109 GGT5 IDH3G CMBL ARHGDIA HBA1 TARDBP RPLP0 MYOM1 MYL3 OPLAH VLDLR DNAJB4 MYOM2 RABGAP1L PPIF FLII AHSA1 VTN MICOS13 BLVRB ME2 FABP4 ALAD COX6B1 ACSS1 VDAC1 ADH5 DNAJA4 ECH1 PEA15 SUPV3L1 MRPL49 PCBP1 ATP2A2 FLNC F9 PLS3 APCS TNXB MIX23 SYPL1 PFKP PLIN4 TUBA8 SLC4A1 CKM SELENBP1 PDLIM3 ALDH4A1 ITSN1 COX5A RRAS SIAE TGM2 AGL UQCRHL YWHAQ CAST ECHDC2 GPD1L LIMCH1 NDUFAF3 NAPA ARL6IP5 FITM1 AMBP RAB6B DARS1 ECI1 AKR7A2 KRT9 HP1BP3 GBE1 RPS4X RPL4 PSMD7 MRPS34 FABP3 CRYAB HDHD2 PTGDS THEM6 CHDH GLRX ETFDH HSPE1 CCNK ACTR3 AGT CRIP2 AKR1B1 CA1 BCAT2 CD36 ATP1B1 GSTO1 HK1 EPB42 COL5A3 CIZ1 MFAP5 GOT1 GPX3 FTL RPN1 PFKFB2 GPD1 DYSF MAOB PTER ALDH9A1 PCBD1 UBE2R2 ACTA1 DBT SLC44A2 DNAJA3 FBN1 DMAC2L HNRNPH3 SRL HBB EARS2 FHL1 LONP1 NDUFB2 LRRC47 ATP5PF DPYSL2 GYG1 PLN TNNI3 STT3B UGP2 FAHD2A SMTN ENO3 HSD17B8 STOM MYOZ2 MYH9 NES MAP3K20 CKB SAMM50 RAB10 CAPZA2 CAT PRKAR2A

Column: pone.0339886.s006.xlsx-CCH-Gene_ID
Genes (108): AMBP NUDT6 ACTC1 YWHAE ANKRD2 LIMCH1 CSDC2 IDH2 LAMB1 COPS7A MTCH2 TJP1 MYL6 ABLIM3 NAGK COQ9 MYADM RBP4 MMRN2 DARS1 PCBP1 ACTA1 CYB5A MYOM3 HNRNPC CAVIN1 OXCT1 TGM2 PTCD3 PLIN4 FLNC ECHS1 CKM MYH4 CILP PRDX6 OPA3 RYK TOMM70 ATP1B1 ARL6IP5 UNC45B MAPK1IP1L FHL1 GSTT2 VIM NACA APPL1 NPEPPS CMA1 SRL COL18A1 PPP1R13L SLC27A1 ACO1 CORO6 CHDH RPS16 ABAT PYGB C5 AKR1B1 SUCLG1 MRPS28 CAMK2B CCT4 FBN1 FXYD1 PFKP HSPA8 SUCLG2 NAXE EZR CAVIN3 NOL3 PSMD2 DECR1 SGCA MRPS7 GYG1 UQCR10 DGLUCY ATP1A2 HEBP2 CLU CPA3 DNM2 STUB1 YWHAQ COL5A3 DCN TMEM33 CLIC4 ME2 PGM1 CALM1 ATP2A2 GBE1 ECHDC2 EEF2 FABP4 ATP5PO LGALS3 HNRNPD CTSG MT-ND5 ADCY5 MDH2

Column: pone.0339886.s006.xlsx-Ctrl-Gene_ID
Genes (177): MAT2A PLIN4 SLC4A1 COL6A2 ARF3 TMX4 TWF2 FABP4 HINT1 TNNT2 FAM162A HSPH1 CTNNA3 COL18A1 SRP14 CAPZB SOD3 CCT7 RNH1 CSNK2A3 H2AC11 ATP5PB HSPE1 COX6C ARHGAP1 ADIRF MPC2 TBCA SUOX AKR1C1 UQCRC1 ACADS PPIA JPH2 CMBL PDLIM3 ABCA12 PSMA6 EHD4 HNRNPL COL6A3 IDH2 PEA15 DES FBLN2 BCKDHA TXN HNRNPD COQ6 ACAA1 SOD2 CPT1A ATPAF2 MYOZ2 NDUFA7 BSG NDUFA5 PSMD2 SH3BGR TPM1 MYADM DBT ANXA6 ACTB GPX3 NDUFS3 FAHD1 BCAT2 PLEC RSU1 ACO1 CAV1 ANKRD1 COX7A2 GAPDH P4HB GRPEL1 NDRG2 ALDH6A1 TARS1 ATP2A2 PACSIN3 COQ9 ACTC1 MT-CYB ME2 PDLIM5 RTN4 DSTN TFAM UQCC1 CTSZ APOA1 DCTN1 OXCT1 MYH9 COX7A1 MAOB HRC RPL13A AK2 PDP1 DDX55 PSMB2 SUCLG2 FAHD2A MFN2 SGCD C4A MT-ND2 CHDH LACTB GART TPM3 HBD STOML2 ARHGDIA CRIP2 NEBL MTCH1 MT-CO2 PTGR2 ACADSB DLD TNNC1 XIRP1 SERPINC1 SACS AMBP CAVIN1 PKP1 CDH13 EIF3K PLS3 ENO3 CKM GSN RHOT1 TIMM21 NDUFAF5 UGP2 ATP5PF ALAD MYH1 TMEM109 SOD1 FITM1 AK1 CNDP2 HEBP2 PYGB CUTA MYL6 AHSG EPS8L3 CAVIN4 TGM2 HADH LDHD C16orf89 TANC2 FLNC ALDH4A1 S100A11 NDUFB9 SLC25A12 BDH1 CAT ACTN3 MPRIP OPLAH PLCL1 SUCLG1 COX6B1 ACTA1 PGD APCS
